Paper: PMC5390115 (part 29 of 38)
Source: Rummagene, which extracts columns of genes from supplementary tables. Genes are given as human symbols even where the study used another organism, and not in the table's order.

Column: mmc3.xlsx-DE_Lists_Exp_2-Unnamed_5
Genes (1946): A2M, ABCA1, ABCA3, ABCA4, ABCA5, ABCB1, ABCC3, ABCD1, ABCG1, ABCG2, ABHD15, ABHD17A, ABI3, ABLIM3, ABTB1, ACADS, ACE, ACKR3, ACO2, ACOT11, ACOX3, ACSL5, ACSM2A, ACTA2, ACTR1B, ACVRL1, ACYP2, ADA, ADAM12, ADAM15, ADAM17, ADAM19, ADAM9, ADAMTS18, ADAMTS4, ADAMTS5, ADAMTS9, ADCY4, ADD3, ADGRA2, ADGRE2, ADGRF5, ADGRG1, ADGRG6, ADGRL4, ADORA1, ADORA2A, ADORA2B, ADORA3, ADPRH, ADRA2A, AFAP1, AFAP1L1, AFAP1L2, AGAP3, AGFG2, AGPAT3, AHNAK, AHR, AHRR, AIF1, AIP, AK1, AKAP19, AKAP6, AKR1C1, AKT1, AKT3, ALAS2, ALDH1A2, ALOX12, ALX1, AMFR, AMPD3, ANGPT1, ANGPT2, ANGPTL2, ANGPTL4, ANGPTL6, ANKRD1, ANKRD13D, ANKRD36, ANKRD46, ANPEP, ANTXR2, ANXA1, ANXA4, AP1B1, AP2S1, APBA1, APBB1IP, APCDD1, APLF, APLN, APLNR, APOB, APOBEC3B, APOBR, APOD, APOLD1, APPBP2, AQP1, AREG, ARFGAP3, ARHGAP15, ARHGAP18, ARHGAP20, ARHGAP21, ARHGAP24, ARHGAP25, ARHGAP27, ARHGAP29, ARHGAP30, ARHGAP31, ARHGAP6, ARHGAP9, ARHGDIA, ARHGDIB, ARHGEF12, ARHGEF15, ARHGEF17, ARHGEF3, ARHGEF37, ARID5B, ARL2BP, ARL6IP5, ARMCX3, ARPC1B, ARPC5, ARRB1, ARRDC2, ARRDC3, ARRDC4, ARSA, ARSD, ART4, ASAH1, ASAP2, ASB8, ASB9, ASXL1, ATF6, ATG4A, ATOSB, ATOX1, ATP10D, ATP2B4, ATP6AP1, ATP6V0A1, ATP6V0D1, ATP6V0E1, ATP7A, ATP7B, ATP8B4, ATXN1, B2M, B3GALT6, B3GAT3, B4GALT1, BAALC, BACE1, BACE2, BAHCC1, BAIAP3, BAZ1A, BCAP29, BCAR3, BCL2, BCL6, BCL6B, BCORL1, BDKRB2, BEND7, BGN, BHLHE40, BIN2, BIRC3, BLVRB, BMERB1, BMP1, BMP10, BMP2, BMP6, BMPER, BMPR2, BNC1, BORCS6, BORCS7, BRI3, BST2, BTG1, BTG2, BTK, BTN2A1, C11orf21, C1GALT1C1, C1QTNF5, C1QTNF6, C2CD2L, C3AR1, C4A, C5orf24, C6orf89, CA13, CA2, CA8, CACNA1C, CACNB3, CADM4, CALCOCO1, CALCOCO2, CALCRL, CALHM5, CAMK1, CAMK2D, CAPN14, CAPN2, CARD6, CARD8, CASP12, CASP4, CASP7, CASP8, CASS4, CAST, CAT, CAV2, CAVIN1, CAVIN2, CBFA2T3, CBLN2, CCDC102B, CCDC178, CCDC3, CCDC32, CCDC50, CCDC68, CCDC81, CCDC85A, CCDC92, CCL2, CCL3, CCL3L1, CCL8, CCM2, CCM2L, CCND3, CCNDBP1, CCNG2, CCNY, CCRL2, CCSER2, CD109, CD151, CD163, CD164, CD1D, CD200R1, CD207, CD226, CD244, CD248, CD276, CD300A, CD300LG, CD302, CD33, CD34, CD36, CD3D, CD40, CD44, CD46, CD47, CD53, CD63, CD68, CD69, CD79B, CD82, CD84, CD93, CD99, CD99L2, CDADC1, CDC42EP1, CDC42EP5, CDH11, CDH13, CDH20, CDH5, CDK19, CDKL1, CDKN1A, CDKN1C, CDKN2B, CDKN2C, CDKN2D, CDYL2, CEACAM21, CEMIP2, CEP112, CEP19, CERCAM, CES2, CETP, CFAP161, CFAP206, CFAP45, CFH, CFP, CHAC1, CHCHD2, CHD3, CHMP3, CHMP6, CHPF2, CHST1, CHST11, CHST15, CHSY3, CITED2, CKLF-CMTM1, CLCF1, CLCN3, CLCN4, CLDN5, CLEC11A, CLEC14A, CLEC1A, CLEC1B, CLEC2B, CLIC1, CLIP2, CLK3, CLN3, CLSTN3, CLTB, CMPK1, CMPK2, CMTM3, CMTM5, CNRIP1, CNTN4, CNTNAP1, COL13A1, COL15A1, COL24A1, COL3A1, COL4A1, COL4A2, COL5A1, COL5A2, COL5A3, COL6A2, COL8A1, COLEC10, COLEC11, COLEC12, COLGALT1, COMMD3, COMMD3-BMI1, CORO1B, CORO1C, CORO2B, CPEB2, CPED1, CPM, CPNE2, CPNE5, CPNE8, CPPED1, CPQ, CPXM2, CRAT, CREB5, CREBRF, CREG1, CREG2, CRELD1, CREM, CRHBP, CRIM1, CRIP2, CROT, CRTC3, CRYL1, CSF1, CSF1R, CSF2RB, CSF3R, CSGALNACT1, CSPG4, CSRNP1, CSRP1, CTBS, CTDSP1, CTIF, CTSA, CTSB, CTSD, CTSG, CTTNBP2NL, CUBN, CUEDC2, CUL7, CUL9, CXCL1, CXCL2, CXCL8, CXCR4, CYB561A3, CYB5D2, CYB5R1, CYP1A1, CYP1B1, CYP27A1, CYRIA, CYSLTR1, CYTH1, CYTH4, CYYR1, DAAM1, DAB2, DACH1, DAPP1, DAZAP2, DCAF6, DCBLD1, DCHS1, DCLK2, DDX60L, DEGS1, DENND2A, DENND3, DENND4A, DEPP1, DEPTOR, DGCR6, DGKA, DGKH, DGKI, DHRS7B, DHX32, DIPK1B, DIPK2B, DISC1, DKK1, DLC1, DLK1, DLL4, DLX3, DMTN, DNAAF9, DNAJB9, DNAJC1, DNAJC3, DNAJC6, DNASE1L1, DOCK10, DOCK11, DOCK6, DOCK8, DOCK9, DOK1, DOK2, DOK4, DOK6, DPP7, DPY19L1, DRAM1, DRP2, DTNBP1, DUSP1, DUSP10, DUSP18, DUSP3, DUSP4, DUSP8, DYNLT5, DYSF, EBF1, EBI3, ECE1, ECM1, ECSCR, EDEM1, EDEM2, EDEM3, EDN1, EFCAB14, EFCC1, EFEMP2, EFNA1, EFNB1, EFNB2, EGF, EGFL7, EGFLAM, EGLN1, EGR1, EHBP1L1, EHD2, ELF1, ELF4, ELK3, ELMO1, ELOVL1, EMCN, EMILIN1, EMILIN2, EML3, EMP1, EMP3, ENC1, ENDOD1, ENG, ENKD1, ENKUR, ENPP4, ENTPD1, EOGT, EOLA1, EPAS1, EPB41L4A, EPHB3, EPHX4, EPOR, EPSTI1, ERAP2, ERG, ERMAP, ESAM, ETFB, ETFRF1, ETHE1, ETS1, EVA1A, EVA1B, EVI2A, EXOC3L1, EXOC3L2, EXOC6, F2R, F2RL2, F2RL3, FAM107B, FAM114A1, FAM114A2, FAM124B, FAM161B, FAM162B, FAM219A, FAM241A, FAM3A, FAM43A, FAM78A, FAM89A, FANK1, FAR2, FAS, FAT4, FAXDC2, FBN1, FBN2, FBRS, FBXL14, FBXL17, FBXL2, FBXL7, FCER1A, FCER1G, FCGRT, FCHO2, FCMR, FCN3, FDXR, FER1L6, FERMT3, FES, FEZ2, FGD5, FGF10, FGF23, FHIP2B, FHOD3, FIGNL2, FILIP1, FILIP1L, FKBP7, FKBP9, FLI1, FLRT2, FLRT3, FLT1, FLT4, FLYWCH1, FMN2, FMNL3, FN1, FNBP1, FNDC3B, FNIP2, FOLH1, FOS, FOSB, FOSL2, FOXC1, FOXD1, FOXF1, FOXJ2, FOXL1, FRMD3, FRMD4B, FRMD8, FRMPD2, FTL, FURIN, FUT8, FYB1, FYN, FZD1, FZD4, FZD6, FZD8, G0S2, GAA, GAB2, GAB3, GABRE, GAD1, GADD45A, GALC, GALE, GALNT18, GAPT, GAS2L1, GASK1B, GATA1, GATA2, GATA3, GATA4, GATA6, GBA1, GBE1, GBGT1, GBP2, GCLM, GCOM1, GCSAML, GDF15, GDPD5, GFI1, GFI1B, GGT5, GIMAP1, GIMAP1-GIMAP5, GIMAP4, GIMAP5, GIMAP6, GIMAP7, GIMAP8, GIPC3, GIT2, GJA4, GJA5, GLIS3, GLP1R, GLRB, GLRX, GLUD2, GMFG, GMPR, GNA14, GNAI1, GNAI2, GNB2, GNG11, GNG2, GNS, GOLGA7B, GOLIM4, GON7, GP1BA, GP6, GPATCH11, GPKOW, GPR137B, GPR137C, GPR162, GPR183, GPR4, GPR65, GPR85, GPRIN3, GPX1, GPX7, GRAMD1B, GRAMD1C, GRAP, GRAP2, GRAPL, GREB1L, GRK5, GRN, GSN, GSTA1, GSTK1, GSTM3, GSTO1, GUCY1A1, GUCY1B1, GYPA, GYPB, GYPE, H1-0, H2AC18, H2AC19, H2AJ, H2BC12, HACD4, HAGH, HAND1, HAND2, HAPLN1, HAVCR2, HBA1, HBA2, HBD, HBE1, HBEGF, HBG1, HBG2, HBZ, HCFC2, HCK, HCLS1, HDC, HECA, HECW2, HEG1, HELZ2, HEMGN, HERC3, HEXA, HEXB, HEY1, HGSNAT, HHAT, HHEX, HID1, HIP1R, HIPK2, HIPK3, HIVEP2, HLA-E, HLX, HOMEZ, HOPX, HOXB2, HOXB3, HOXB4, HOXB5, HOXB6, HOXB7, HOXB8, HOXB9, HOXD8, HPCAL1, HPGD, HPS1, HPSE, HPSE2, HS1BP3, HS3ST1, HSD17B11, HSD17B14, HSPA12A, HSPA6, HSPG2, HTRA1, HTRA3, HYAL2, HYAL3, ICAM1, ICAM2, ICAM4, IDH2, IDS, IER5, IFFO1, IFFO2, IFI16, IFI35, IFI44, IFI44L, IFI6, IFIH1, IFIT1, IFIT2, IFIT3, IFNAR1, IFNGR1, IFT20, IFT27, IGF2, IGF2R, IGFBP1, IGFBP2, IGFBP3, IGFBP4, IGFBP5, IGFBP7, IKZF1, IL10RA, IL10RB, IL13RA1, IL15RA, IL16, IL18R1, IL1A, IL1B, IL1R1, IL1RAP, IL24, IL27RA, IL31RA, IL32, IL33, IL3RA, IL4I1, IL4R, IL6R, IL6ST, IL7R, IL9R, INF2, INKA1, INPP1, INPP4B, INPP5D, INSIG2, INSYN2B, INVS, IQSEC1, IRAG2, IRAK2, IRAK4, IRF1, IRF7, IRF9, ISG15, ISG20, ISM1, ITFG1, ITGA1, ITGA10, ITGA11, ITGA2, ITGA2B, ITGA3, ITGA4, ITGA5, ITGA8, ITGA9, ITGAV, ITGB1, ITGB1BP1, ITGB3, ITM2A, ITM2B, ITPKB, ITPR1, ITPRID2, ITPRIPL2, ITSN2, IZUMO1, JAG1, JAG2, JAK1, JAK3, JAM3, JAML, JCAD, JHY, JPH2, JUN, JUNB, KALRN, KANK3, KAT2B, KBTBD11, KCNA5, KCNA6, KCNAB2, KCNF1, KCNJ2, KCNK17, KCNK6, KCNN3, KCTD12, KCTD20, KCTD21, KDM6B, KDR, KIAA1549L, KIF13B, KIF26B, KIF5B, KIFAP3, KIFC3, KITLG, KL, KLF13, KLF2, KLF3, KLF6, KLF9, KLHDC8B, KLHL2, KLHL24, KLHL4, KLHL5, KLHL6, KRCC1, LACC1, LAMA4, LAMB1, LAMB2, LAMB3, LAMC1, LAMP2, LAPTM5, LAT, LAT2, LAYN, LBH, LCA5, LCP1, LCP2, LDB2, LDLRAD2, LDLRAD4, LEPR, LEPROT, LGALS1, LGALS8, LGALS9, LHX1, LIFR, LIG4, LIMCH1, LIMS1, LIPA, LIPG, LIX1L, LMBRD1, LMBRD2, LMF1, LMNA, LMO2, LNPEP, LONRF3, LOX, LOXL2, LPAR5, LPAR6, LPCAT2, LPIN1, LPL, LRCH1, LRIG3, LRP10, LRP12, LRRC27, LRRC32, LRRC70, LRRC8C, LRRN4, LST1, LTAP1, LTBP1, LTBP2, LTBR, LTK, LUM, LURAP1L, LVRN, LXN, LY6G6D, LY6G6F, LY96, LYL1, LYSMD2, LYST, LYVE1, MAF, MAFB, MAGED2, MAML3, MAMLD1, MAN1A1, MAN1A2, MAN1B1, MAN1C1, MAN2A2, MAN2B2, MANSC1, MAP1A, MAP1LC3B, MAP3K10, MAP3K11, MAP3K15, MAP3K3, MAP3K7CL, MAP4K2, MAP7D1, MAPK11, MAPK12, MAPKAPK2, MARCHF2, MARK4, MASP1, MAST4, MATCAP2, MBD5, MBNL1, MBNL2, MCAM, MCTP1, MDGA2, ME1, ME3, MECOM, MEF2C, MEIS1, MEIS2, MERTK, MFAP3L, MFNG, MFRP, MFSD1, MFSD2B, MGAT4A, MGAT4B, MGST2, MICAL2, MICALL1, MICALL2, MICOS10-NBL1, MICOS13, MIEN1, MINAR1, MITF, MLC1, MLKL, MMP13, MMP14, MMP2, MMP9, MMRN1, MMRN2, MOB3A, MOCS2, MORC4, MOSPD2, MPC1, MPIG6B, MPP1, MRC1, MRC2, MRI1, MROH1, MSN, MSRA, MSRB3, MSX1, MTMR6, MTRF1L, MTSS1, MTURN, MTUS1, MVP, MX1, MXD1, MXD4, MYB, MYCT1, MYL12A, MYL4, MYLK, MYO1C, MYO1D, MYO1F, MYO3B, MYO6, MYOF, MYOM1, MYOZ2, MYRF, MYZAP, NAA38, NABP1, NACC2, NBEAL2, NBPF15, NBPF4, NBPF6, NBPF9, NCALD, NCEH1, NCF4, NCKAP1L, NCOA4, NCOA7, NDRG1, NDUFAF3, NECAP2, NEDD4, NEDD9, NEK11, NEK6, NEU1, NFATC1, NFE2, NFKB1, NFKB2, NFKBIA, NGFR, NHERF2, NID1, NID2, NIN, NIPAL3, NIPSNAP3A, NKX2-5, NLRC3, NLRP1, NLRP3, NMI, NMNAT1, NNMT, NOD1, NOL4L, NOS2, NOS3, NOSTRIN, NOTCH1, NOTCH4, NOVA2, NOX4, NPAS2, NPDC1, NPL, NPPC, NPR1, NPR3, NQO1, NR2F1, NR2F2, NR4A3, NR5A2, NRCAM, NRG1, NRG3, NRGN, NRN1, NRP1, NRP2, NRROS, NT5E, NTRK1, NUCB1, NUCB2, NUDT4, NUMB, NXF3, OAF, OAS1, OAS2, OAS3, OIT3, OPHN1, OPN3, OPRL1, ORAI1, ORAI2, ORAI3, OS9, OSBPL5, OSGIN1, OSMR, OSTF1, OSTM1, OVGP1, OXSM, P2RX1, P3H1, PALLD, PALM, PALM2AKAP2, PALMD, PAM, PAPPA, PAQR8, PARP14, PARP9, PARVA, PARVB, PARVG, PBXIP1, PCDH10, PCDH12, PCDH17, PCDHA10, PCDHA2, PCDHB10, PCDHB15, PCDHB16, PCDHGB2, PCDHGB6, PCDHGB7, PCGF5, PCSK6, PCTP, PDE10A, PDE1B, PDE1C, PDE3A, PDE4D, PDE6B, PDE8A, PDE8B, PDGFB, PDGFC, PDGFD, PDGFRA, PDK4, PDLIM3, PDLIM5, PDZD2, PEA15, PEAK1, PEAR1, PECAM1, PEX6, PF4, PGF, PHC2, PHF11, PHLDA1, PHLDA2, PHYKPL, PI16, PIEZO1, PIEZO2, PIK3C2B, PIK3CA, PIK3CG, PIK3IP1, PIK3R1, PINK1, PIR, PITPNM2, PITX2, PKD1L1, PKIA, PKIG, PLA2G15, PLA2G4A, PLAGL1, PLAT, PLAU, PLAUR, PLCB2, PLCD4, PLCG2, PLCL1, PLCXD3, PLD1, PLEC, PLEK, PLEK2, PLEKHG1, PLEKHM1, PLEKHO1, PLIN2, PLK2, PLK3, PLOD1, PLOD3, PLP2, PLPP3, PLSCR4, PLVAP, PLXNA2, PLXNA3, PLXND1, PMEPA1, PMP22, PNKD, PNP, PNPLA8, PNRC1, POLD4, POLR3GL, POPDC1, POPDC3, POU2F2, POU4F1, PPARA, PPARG, PPBP, PPFIBP1, PPIC, PPM1F, PPP1R13B, PPP1R14C, PPP1R15A, PPP1R16B, PPP1R18, PPP1R3D, PPP1R9B, PPP2R5B, PPP3CC, PPT2, PRADC1, PRCP, PRDM1, PRDM16, PREX1, PRG2, PRICKLE3, PRICKLE4, PRKAA1, PRKCE, PRKCH, PRMT2IP, PRND, PRNP, PROCR, PROS1, PROX1, PRR14, PRR29, PRR5, PRR5L, PRRG1, PRRX1, PRSS23, PRSS35, PRTG, PRXL2C, PSAP, PSD4, PSTPIP2, PTCHD4, PTGDR2, PTGER3, PTGR3, PTGS1, PTGS2, PTHLH, PTK2B, PTP4A3, PTPN18, PTPN22, PTPN7, PTPRB, PTPRC, PTPRE, PTPRM, PTPRN, PTTG1IP, PTX3, PURA, PXDC1, PXDN, PXK, PZP, QPCT, RAB22A, RAB27B, RAB29, RAB31, RAB32, RAB33A, RAB4B, RAB5C, RAB6D, RABEP2, RABGGTA, RABIF, RAC2, RADIL, RAG1, RAI1, RALB, RALGDS, RAMP2, RANBP3L, RAP1B, RAP1GDS1, RAPGEF3, RAPGEF4, RAPGEF5, RASA4, RASGRP3, RASIP1, RASSF1, RASSF2, RASSF5, RB1, RBKS, RBM24, RBMS3, RCBTB2, RCSD1, RDX, RECK, REEP3, RELA, RELN, RENBP, RFLNB, RFPL1, RFTN1, RFTN2, RFX8, RGCC, RGL1, RGL2, RGS10, RGS12, RGS18, RGS20, RGS3, RGS4, RGS5, RHAG, RHOB, RHOBTB3, RHOC, RHOG, RHOJ, RHOU, RIGI, RILPL1, RILPL2, RIN1, RIN2, RIN3, RIOK3, RIPOR1, RIT1, RNASE1, RNASE10, RNASEK, RNF103, RNF103-CHMP3, RNF14, RNF144A, RNF149, RNF180, RNF19A, RNF19B, RNF24, RNF6, RNFT1, RNH1, RNPEPL1, ROBO4, ROPN1L, RP1L1, RP2, RP9, RPL10L, RPS6KA2, RPS6KA3, RRAGC, RSPH3, RSPO3, RTN1, RUNX1, RUNX3, RUSC2, RUSF1, S100A11, S100A16, S100A3, S100A4, S100A9, S1PR1, SAMD11, SAMD14, SAMD5, SAMD9, SAMSN1, SASH1, SASH3, SAT1, SCAMP3, SCAPER, SCARB2, SCARF1, SCGN, SCHIP1, SCML1, SCN3B, SCN4B, SCN9A, SCO2, SCRN3, SDCBP, SDCCAG8, SDF4, SEC14L1, SEC16B, SEL1L, SELE, SELENOP, SELL, SELP, SELPLG, SEMA3F, SEMA3G, SEMA7A, SERAC1, SERINC1, SERINC3, SERPINB1, SERPINB6, SERPINB8, SERPINE1, SERPINI1, SERTAD1, SERTAD2, SETBP1, SETD7, SFXN3, SGIP1, SGSH, SGSM3, SH2B3, SH2D3C, SH3BGRL3, SH3BP5, SH3GLB1, SH3KBP1, SH3PXD2A, SH3RF3, SH3TC1, SH3TC2, SHANK3, SHC2, SHC4, SHE, SIAE, SIL1, SIPA1L2, SIRT2, SKAP2, SLA2, SLC10A7, SLC12A2, SLC12A5, SLC12A6, SLC16A3, SLC17A5, SLC1A4, SLC22A4, SLC25A30, SLC26A11, SLC26A2, SLC26A4, SLC28A3, SLC2A13, SLC2A6, SLC31A2, SLC35A1, SLC35D2, SLC35G2, SLC38A10, SLC39A13, SLC40A1, SLC41A2, SLC43A3, SLC44A1, SLC45A4, SLC46A3, SLC48A1, SLC49A3, SLC4A4, SLC66A1, SLC6A12, SLC6A17, SLC7A7, SLC9A9, SLC9B2, SLCO2B1, SLFN11, SLFN14, SLFN5, SLIT2, SLITRK6, SMAD6, SMAGP, SMAP2, SMARCA2, SMIM29, SMOX, SMPD1, SMPDL3A, SMTN, SMTNL1, SMTNL2, SMYD2, SNAI2, SNCA, SNRK, SNX14, SNX29, SNX3, SOAT1, SOS2, SOX17, SOX18, SOX5, SOX7, SP6, SPARC, SPATA18, SPATA7, SPHK1, SPI1, SPIN4, SPN, SPNS2, SPOCK3, SPP1, SPR, SPTA1, SPTB, SPTBN1, SPTBN5, SQOR, SRGN, SRPX, SRPX2, SSBP2, SSH1, SSTR1, ST3GAL1, ST3GAL3, ST3GAL5, ST3GAL6, ST8SIA4, ST8SIA6, STAB1, STARD13, STARD3NL, STARD8, STAT5A, STC1, STIM1, STING1, STK10, STK17B, STK40, STOM, STS, STX11, STX12, STXBP2, SUCLG1, SUCNR1, SUFU, SULF1, SULT1A3, SULT1A4, SULT1C4, SUMF2, SUN2, SUSD1, SUSD6, SVIL, SYNE1, SYNE3, SYNJ1, SYNJ2, SYNM, SYNPO, SYT11, SYT17, SYTL3, SYTL4, SZT2, TACC1, TAGLN2, TAL1, TAMALIN, TANC1, TANC2, TANK, TAOK3, TBC1D10B, TBC1D10C, TBC1D12, TBC1D3C, TBC1D8, TBC1D9, TBL2, TBX15, TBX18, TBX3, TBXA2R, TBXAS1, TCAF1, TCEAL7, TCIM, TCIRG1, TCN1, TCP11L2, TDRD7, TDRD9, TEC, TECPR1, TENT5C, TEP1, TERF2IP, TET2, TEX264, TFAP2A, TFEC, TFPI, TFPI2, TGFB1, TGFB1I1, TGFB2, TGFBR2, TGFBR3, TGM2, TGM3, THAP2, THBD, THBS1, THBS3, THEM6, THSD1, THSD7A, TICAM1, TIE1, TIMP1, TIMP2, TIMP3, TIPARP, TIPE1, TIPE2, TIPE3, TLL1, TLN1, TLNRD1, TLR4, TLR6, TM4SF1, TM4SF18, TM6SF1, TMBIM1, TMC6, TMC7, TMC8, TMCC3, TMED5, TMEM100, TMEM101, TMEM106A, TMEM107, TMEM109, TMEM117, TMEM123, TMEM150C, TMEM156, TMEM163, TMEM204, TMEM219, TMEM255B, TMEM263, TMEM35A, TMEM38B, TMEM50B, TMEM51, TMEM65, TMEM74B, TMEM86A, TMEM87B, TMEM88, TMEM9B, TMOD2, TMSB10, TMX3, TMX4, TNFAIP1, TNFAIP3, TNFAIP8, TNFAIP8L2-SCNM1, TNFRSF10A, TNFRSF10B, TNFRSF10D, TNFRSF14, TNFRSF19, TNFRSF1B, TNFSF10, TNFSF12, TNFSF4, TNFSF9, TNIP1, TNK2, TNRC18, TNS2, TNXB, TOLLIP, TOM1L2, TOR4A, TOX2, TP53I11, TP53INP1, TP53INP2, TPP1, TRAPPC9, TREML2, TRH, TRIM38, TRIM47, TRIM8, TRPC6, TRPM4, TRPV2, TSC22D1, TSC22D3, TSC22D4, TSHZ1, TSPAN11, TSPAN13, TSPAN15, TSPAN18, TTC13, TTC28, TTC29, TTC3, TTC7B, TTLL1, TTR, TUBB1, TXK, TXNIP, TYK2, TYMP, TYROBP, UAP1L1, UBA7, UBASH3B, UBE2J1, UBTD1, UBXN6, UEVLD, ULBP1, ULBP2, UNC13D, UNC45B, UNC5B, UNC5C, USHBP1, USP3, VAMP3, VAMP5, VANGL1, VASH1, VAV1, VAV3, VEGFC, VEPH1, VIM, VPS13C, VPS28, VPS9D1, VSIR, VWA5A, VWF, WAS, WBP1L, WDR13, WDR47, WIPF1, WIPI1, WLS, WNK4, WNT11, WNT5A, WT1, WWTR1, XKR4, XPA, XPNPEP1, YAF2, YJU2B, YPEL2, YPEL5, ZBTB16, ZBTB22, ZBTB38, ZBTB4, ZBTB42, ZBTB47, ZC3H12C, ZC3H6, ZCCHC24, ZDHHC14, ZDHHC21, ZEB1, ZEB2, ZFHX3, ZFP36, ZFPM1, ZFPM2, ZFYVE1, ZFYVE16, ZFYVE19, ZHX1, ZMAT3, ZMIZ1, ZNF25, ZNF251, ZNF366, ZNF396, ZNF436, ZNF467, ZNF503, ZNF516, ZNF518B, ZNF521, ZNF704, ZNF792, ZNF823, ZNF862, ZSWIM6, ZSWIM8

Column: mmc3.xlsx-DE_Lists_Exp_2-Unnamed_6
Genes (1948): A2ML1, AARD, AASS, ABAT, ABCC9, ABHD17C, ACAP1, ACBD7, ACOXL, ACSL6, ACSM3, ACSS3, ACTA1, ACTG2, ACTN2, ACTN3, ACTR3B, ACVR2B, ADAMTS15, ADAMTS16, ADAMTS19, ADAMTS20, ADAMTS8, ADARB2, ADAT3, ADCY2, ADCY3, ADCY5, ADCY8, ADD2, ADGRB1, ADGRB2, ADGRG2, ADGRL1, ADGRV1, ADM2, ADNP2, ADRA2B, ADRA2C, AFF2, AFF3, AGAP6, AGMAT, AGO1, AIF1L, AIG1, AJUBA, AK4, AK5, AKAP1, AKAP7, AKIRIN1, ALCAM, ALDH1B1, ALDOC, ALG1, ALMS1, ALPL, AMT, AMY2B, ANK2, ANK3, ANKEF1, ANKLE1, ANKRD13B, ANKRD18A, ANKRD18B, ANKRD24, ANKRD34B, ANKRD35, ANKRD45, ANKRD9, ANKS6, ANLN, ANO1, ANO9, ANOS1, ANTKMT, AP1M2, AP1S3, AP3B2, APCDD1L, APOC1, APOL4, AR, ARC, ARFGEF3, ARHGAP11A, ARHGAP11B, ARHGAP22, ARHGAP33, ARHGAP44, ARHGAP8, ARHGEF11, ARHGEF19, ARHGEF25, ARHGEF26, ARHGEF35, ARHGEF4, ARHGEF5, ARHGEF9, ARL17A, ARNT2, ARTN, AS3MT, ASNS, ASPM, ASPNAT, ASS1, ATAD3C, ATAD5, ATCAY, ATIC, ATP1A2, ATP1A3, ATP1B2, ATP8A2, ATXN7L1, ATXN7L2, AUH, AURKB, AURKC, AUTS2, AVPI1, AXIN2, AXL, AZIN1, B3GALT1, B3GALT5, B3GAT1, B3GNT7, B4GALNT3, B4GALNT4, B4GALT4, BAIAP2L1, BARD1, BARX1, BCAS4, BCL11A, BCL11B, BCL2L12, BCL2L15, BCL9, BCLAF3, BDNF, BEND3, BEND4, BICDL1, BICDL2, BIRC5, BLM, BMP7, BMPR1A, BNC2, BOC, BORA, BPTF, BRCA2, BRIP1, BRME1, BRSK1, BRSK2, BSPRY, BTBD17, BTBD8, BUB1B, C11orf24, C12orf75, C16orf96, C1S, C1orf210, C1orf226, C1orf74, C1orf94, C21orf91, C2CD4C, C2CD5, C2orf15, C3orf52, C5orf34, C6orf132, C6orf141, CA11, CA14, CABYR, CACHD1, CACNA1A, CACNA1B, CACNA1G, CACNA1H, CACNA2D2, CACNB1, CACNB4, CACNG4, CACNG7, CADM2, CADM3, CADPS, CADPS2, CALB1, CALB2, CALCR, CALN1, CAMK4, CAMKMT, CAMKV, CAMSAP3, CAPN11, CAPN6, CAPRIN2, CARD11, CARMIL1, CARMIL2, CARMIL3, CASP10, CBLC, CBR1, CBR3, CBS, CBX1, CBX2, CBX5, CBX7, CCBE1, CCDC134, CCDC136, CCDC141, CCDC148, CCDC150, CCDC152, CCDC18, CCDC181, CCDC40, CCDC6, CCDC66, CCDC74B, CCDC77, CCDC8, CCDC85B, CCKBR, CCNA2, CCNB1, CCNB1IP1, CCND2, CCNE1, CCSAP, CD200, CD24, CD74, CD83, CDC14B, CDC20, CDC25A, CDC25C, CDC37L1, CDC50B, CDC6, CDCA2, CDCA4, CDCA5, CDCA7, CDCA7L, CDCP1, CDH1, CDH24, CDH3, CDH4, CDHR1, CDK14, CDK18, CDK3, CDON, CDS1, CDX4, CEBPZ, CECR2, CELF1, CELF5, CELSR2, CENATAC, CENPE, CENPF, CENPH, CENPM, CENPU, CENPV, CEP170B, CEP55, CEP70, CEP95, CES3, CFAP68, CFAP69, CFAP95, CGAS, CGN, CGREF1, CHAF1A, CHAF1B, CHAMP1, CHDH, CHEK1, CHGA, CHML, CHMP4C, CHN1, CHP2, CHPF, CHRDL1, CHRM3, CHRNA5, CHRNA7, CHRNA9, CHRNB2, CHST13, CHST4, CHST6, CHST8, CHST9, CIART, CIB2, CILP2, CKMT1A, CKMT1B, CLDN19, CLDN3, CLDN4, CLDN6, CLDN7, CLEC2D, CLMP, CLU, CMTM4, CNIH2, CNKSR1, CNKSR2, CNMD, CNN1, CNN2, CNNM2, CNTN1, CNTN2, CNTNAP2, CNTNAP3, COBL, COG7, COL14A1, COL16A1, COL26A1, COL9A1, COL9A3, COQ3, CORO2A, CP, CPEB1, CPLX2, CPNE4, CPNE7, CPS1, CPSF4, CPZ, CR2, CRABP1, CRB3, CREBZF, CRHR1, CRIPTO, CRISPLD2, CRLF1, CRYBB1, CRYBG2, CSE1L, CSPG5, CTAGE4, CTAGE6, CTBP2, CTCFL, CTNNA2, CTNND2, CTRL, CTSV, CTXN1, CUX2, CUZD1, CXADR, CXCL12, CXCR2, CYB5A, CYB5R2, CYP26A1, CYP27C1, CYP2B6, CYP2S1, DAAM2, DAB1, DACT1, DAG1, DBF4, DBF4B, DBNDD1, DBP, DCAF12L1, DCHS2, DCLK1, DCP2, DCX, DDI2, DDIAS, DDR1, DDX11, DDX17, DDX25, DDX39B, DEK, DEPDC1, DEPDC1B, DEPDC7, DGAT2, DGKK, DHCR24, DHRS11, DHRS13, DHRS3, DHX33, DIAPH3, DIRAS1, DLG2, DLG3, DLG5, DLGAP1, DLGAP3, DLGAP5, DLL3, DMC1, DMD, DMKN, DMRTA1, DNA2, DNAAF2, DNAH11, DNAH14, DNAJA4, DNAJB5, DNAL1, DNER, DNM3, DNMT3B, DOCK3, DOP1A, DPEP3, DPF1, DPH2, DPH6, DPP6, DPPA2, DPPA4, DPYSL3, DPYSL5, DRAXIN, DRC11, DRC4, DSC3, DSCC1, DSE, DSEL, DSG2, DTL, DTNB, DTX3, DUSP2, DUT, DYNC2H1, DYNLL2, DZIP3, E2F1, E2F2, E2F7, EBLN2, EBPL, ECEL1, ECHDC3, ECT2, EDA, EDARADD, EDNRA, EDNRB, EEF1A2, EEF1AKMT2, EFHD1, EFNA3, EIF4A3, ELF3, ELL3, ELMO3, ELOVL4, EMC6, EMC8, EME1, EME2, EMILIN3, EML1, EML5, EMP2, ENAH, ENHO, ENPP1, ENPP5, EPB41L4B, EPCAM, EPHA1, EPHB2, EPHB6, EPHX3, EPN3, EPPK1, EPS8L1, ERBB2, ERBB3, ERCC6L, ERI1, ERVMER34-1, ESCO1, ESCO2, ESPL1, ESPN, ESRP1, ESRP2, ESYT3, ETAA1, ETV1, ETV4, EVPL, EXO1, EXPH5, FAAH, FAAH2, FABP7, FADD, FAM107A, FAM110C, FAM111A, FAM111B, FAM117A, FAM117B, FAM124A, FAM131B, FAM149A, FAM169A, FAM221A, FAM241B, FAM86B1, FANCA, FANCB, FANCD2, FAT3, FAXC, FBN3, FBRSL1, FBXO16, FBXO2, FBXO27, FBXO41, FBXO44, FBXO5, FCHO1, FERMT1, FGD1, FGD4, FGF11, FGF13, FGF19, FGF2, FGFBP3, FGFR2, FGFR4, FGGY, FHDC1, FHIP1A, FHL1, FKBP11, FLVCR1, FMN1, FNDC10, FOXA3, FOXD3, FOXH1, FOXJ1, FOXL2NB, FOXM1, FPGS, FRAS1, FRAT2, FREM2, FSD1, FST, FUT2, FUT9, FUZ, FZD2, FZD3, FZD5, FZD7, G2E3, GABBR1, GABBR2, GABRA1, GABRA3, GABRA5, GABRB2, GABRB3, GABRP, GAL, GAL3ST1, GAL3ST3, GAL3ST4, GALNT12, GALNT16, GALNT17, GALNT3, GAN, GAREM1, GAREM2, GARIN1B, GAS7, GASK1A, GATM, GCDH, GCNT4, GCSH, GDA, GDAP1, GDF3, GDPD2, GFER, GFPT2, GGT7, GINS1, GINS2, GINS3, GINS4, GIPC2, GJC1, GLB1L2, GLB1L3, GLDC, GLI1, GLI2, GLIS2, GLS2, GLT1D1, GLT8D2, GNAL, GNAO1, GNG4, GNL3, GOLGA6A, GOLGA6B, GOLGA6C, GOLGA8B, GPAM, GPC2, GPC3, GPC4, GPHRB, GPLD1, GPM6B, GPNMB, GPR156, GPR160, GPR176, GPR19, GPR27, GPR63, GPRASP2, GPRASP3, GPRIN2, GPT2, GRB14, GRB7, GRHL2, GRIA1, GRIA4, GRID2, GRIK3, GRIK5, GRIN2A, GRIP1, GRIP2, GRK3, GRM4, GRPR, GRTP1, GTF2H2, GTF2H2C, GTF3C4, GTSE1, GULP1, GYG2, H2AX, HAP1, HAPLN3, HAPLN4, HAS3, HASPIN, HCN1, HCN4, HDDC2, HDHD5, HECW1, HELB, HELLS, HES3, HES6, HESX1, HHLA1, HHLA2, HIP1, HIVEP1, HJURP, HK2, HLA-DMA, HLA-DOA, HLA-DRA, HMBS, HMGA1, HMGB3, HMX2, HNRNPAB, HNRNPM, HOMER2, HOOK1, HOOK2, HPDL, HPN, HRC, HRH2, HRH3, HROB, HS3ST2, HS3ST4, HS3ST5, HS6ST2, HSD11B2, HSD17B13, HSF2BP, HSPA2, HSPE1, HTR1A, HTR3A, HTR7, HUNK, IAH1, IDO1, IFI30, IFITM1, IFNLR1, IFT46, IGDCC4, IGFBP6, IGFBPL1, IGLON5, IGSF1, IGSF11, IGSF21, IGSF3, IGSF8, IGSF9, IGSF9B, IKZF4, IL15, IL17RB, IL17RD, IL20RB, IL2RB, IL34, ILF3, IMPA2, INA, INAVA, ING5, INHBE, INO80D, INPP5F, INSYN1, INTS3, INTU, IQCC, IQSEC2, IRF6, IRS1, IRS2, IRS4, IRX2, ITGA7, ITGB4, ITGB8, ITIH5, ITPK1, ITPRIPL1, JADE1, JADE2, JAKMIP1, JAKMIP2, JARID2, JAZF1, JPH3, JPH4, KANK1, KAT7, KBTBD8, KCND2, KCNE4, KCNG3, KCNK10, KCNK12, KCNMA1, KCNN1, KCNQ2, KCNS1, KCNS3, KCNT2, KCTD14, KCTD8, KDF1, KDM1A, KDM2B, KHDRBS2, KIAA1958, KIF11, KIF15, KIF18B, KIF1A, KIF20A, KIF20B, KIF21A, KIF23, KIF4A, KIF5A, KIF5C, KIRREL2, KIZ, KLC3, KLF15, KLF8, KLHDC7A, KLHL11, KLHL13, KLHL23, KLHL26, KLKB1, KLRG2, KNDC1, KNL1, KNTC1, KPNA2, KREMEN2, KRT19, KRTCAP3, KSR2, L1CAM, L1TD1, L2HGDH, LAD1, LAGE3, LAMA1, LAMA2, LARGE2, LCK, LCTL, LEFTY1, LEFTY2, LGALS3BP, LHFPL4, LIG3, LIN28A, LINGO1, LIPE, LITAF, LMNB1, LMNB2, LMO3, LMO7, LMTK3, LNP1, LONRF2, LPAR2, LPAR3, LPAR4, LPCAT1, LRAT, LRFN1, LRGUK, LRIG1, LRP2, LRP3, LRRC1, LRRC49, LRRC55, LRRN1, LRRTM3, LRRTM4, LSM12, LSM7, LSR, LTB4R, LY75-CD302, LZTS1, M1AP, MAB21L3, MACC1, MAD2L1, MAD2L2, MAFA, MAGED4B, MAGI1, MAGI2, MAL2, MAMDC2, MAOA, MAP1LC3B2, MAP1LC3C, MAP2, MAP2K6, MAP3K4, MAP6D1, MAP7, MAPK4, MAPK8IP1, MARVELD2, MARVELD3, MAT2A, MATN2, MATN3, MB21D2, MBTD1, MCM10, MCM2, MCM3, MCM4, MCM5, MCM7, MCM8, MCOLN2, MCRIP2, MDM4, MED12L, MEGF10, METTL26, MEX3D, MFAP4, MFGE8, MFHAS1, MFSD2A, MGAT4C, MGST1, MID1IP1, MIF, MIOS, MIS18A, MIS18BP1, MKI67, MKX, MLEC, MLPH, MMP17, MMP23B, MMP25, MND1, MOB3B, MOCOS, MPP2, MPV17L, MRAP2, MREG, MRGPRF, MRO, MRPL11, MRPL3, MRPS26, MSH2, MSH5, MSH6, MSI1, MT1E, MT1F, MT1G, MT1H, MT1X, MTA3, MTAP, MTARC1, MTCL1, MTMR7, MTX3, MUC4, MUTYH, MXRA8, MYBBP1A, MYBL1, MYBL2, MYBPC2, MYCN, MYH14, MYH2, MYL9, MYO3A, MYO5B, MYO5C, MYOCD, MYSM1, NACAD, NACC1, NALCN, NALF2, NANOG, NANOS1, NAP1L2, NAP1L3, NASP, NAT10, NAV2, NCAN, NCAPG2, NCCRP1, NDUFAF8, NDUFC2-KCTD14, NEB, NEBL, NECAB1, NEDD4L, NEFM, NEGR1, NEIL3, NEK8, NELL2, NEU3, NFASC, NFE2L3, NFYB, NHERF1, NHS, NHSL3, NIF3L1, NIPAL1, NIPSNAP1, NKAIN1, NKX1-2, NLGN1, NLGN3, NLGN4X, NLN, NLRP7, NMB, NMNAT2, NMRK2, NMU, NNAT, NOC4L, NOCT, NODAL, NOL4, NOL9, NOLC1, NOS1, NOS1AP, NOTCH2, NPIPB3, NPM3, NPTX1, NPTX2, NPTXR, NR2F6, NR6A1, NRK, NRXN1, NSG1, NSUN7, NTM, NTS, NUCKS1, NUDT10, NUDT11, NUP160, NUP35, NUSAP1, NXPH2, NXT2, OCIAD2, OCLN, ODAD2, ODAD4, OGA, OGDHL, OIP5, OLFM1, OLFM2, OLFML2B, ORC1, ORC2, ORMDL3, OSBPL1A, OTUD3, OTUD7A, OTX2, OVOL1, OVOL2, OXTR, P2RX5, PABPC1L, PABPN1, PACSIN1, PACSIN3, PADI2, PAICS, PAIP2B, PAK1, PAK3, PAK6, PALB2, PALM2AKAP2, PALM3, PAM16, PANK1, PAPLN, PAQR5, PAQR9, PARD6B, PARD6G, PARM1, PARP1, PARP8, PARPBP, PASK, PATJ, PAWR, PAXBP1, PCDH11X, PCDH18, PCDH20, PCDHA11, PCDHGA11, PCDHGB5, PCDHGC4, PCED1B, PCK2, PCNX2, PCOLCE, PCOLCE2, PCSK1, PCSK9, PCYT1B, PDCD2L, PDE4DIP, PDE7A, PDE9A, PDK1, PDK3, PDPN, PDZD4, PDZRN3, PEBP1, PEG10, PEG3, PELI3, PER3, PEX2, PEX5L, PFAS, PGBD5, PGCKA1, PHC1, PHETA2, PHF21B, PHGDH, PHLPP1, PHYHIP, PIANP, PID1, PIF1, PIK3R2, PIM2, PIMREG, PIP4K2C, PIP5K1B, PIP5KL1, PIPOX, PIWIL2, PJVK, PKD2, PKDCC, PKMYT1, PKP1, PKP2, PKP3, PLA2G3, PLAAT5, PLAC9, PLBD1, PLCH1, PLD5, PLEKHA5, PLEKHA6, PLEKHB1, PLEKHG4B, PLEKHG6, PLEKHH1, PLEKHH2, PLP1, PLPP2, PLPPR3, PLPPR4, PLPPR5, PLS1, PLXNB1, PMEL, PNMA2, PNMA3, PNPLA5, PODXL, PODXL2, POLE2, POLQ, POLR2I, POLR3G, POMK, POU2F1, POU3F1, POU5F1, POU5F1B, PPAT, PPFIA3, PPFIBP2, PPL, PPM1B, PPM1E, PPM1J, PPP1R12B, PPP1R14A, PPP1R17, PPP1R1A, PPP1R1B, PPP1R3C, PPP1R9A, PPP2R1B, PPP2R2B, PPP2R2C, PPP4R4, PPRC1, PRDM14, PRDM5, PRELID3A, PRELP, PRKAA2, PRKAR1B, PRKCG, PRKCI, PRKCZ, PRLR, PRMT6, PRODH, PROM1, PROM2, PROSER1, PRPF40B, PRR11, PRR19, PRRT3, PRSS12, PRSS16, PRSS8, PSAT1, PSD, PSMC3IP, PSPC1, PSRC1, PTBP2, PTGES, PTGIS, PTK6, PTN, PTPN13, PTPN4, PTPN5, PTPRF, PTPRJ, PTPRS, PTPRZ1, PTTG1, PUS7, PXMP4, PXYLP1, PYCARD, PYCR1, PYGM, QNG1, QPRT, QSER1, QTRT1, RAB11FIP1, RAB11FIP4, RAB15, RAB17, RAB19, RAB20, RAB25, RAB39A, RAB39B, RAB3B, RABGAP1L, RAD51, RAD51AP1, RAD54L, RALGPS1, RALGPS2, RANBP1, RAP1GAP, RAP1GAP2, RAPGEFL1, RARG, RARRES2, RASA2, RASAL1, RASEF, RASGEF1A, RASL10B, RASL11B, RASL12, RASSF7, RBFOX3, RBM11, RBM14, RBM14-RBM4, RBM15, RBM47, RBPJ, RBPMS, RBPMS2, RCC2, RCOR2, REC8, REEP2, RET, REX1BD, RFC3, RFC4, RFWD3, RGL3, RGMA, RGN, RGPD1, RGPD4, RGS7BP, RHBDL3, RHOD, RHPN2, RIC3, RIMKLA, RIMKLB, RIMS2, RIMS3, RIMS4, RIOX1, RIPOR2, RMI2, RND2, RND3, RNF125, RNF126, RNF138, RNF150, RNF175, RNF182, RNF43, RNFT2, ROR1, ROR2, RORB, RPA3, RPL39L, RPRM, RPS6KA6, RRAS2, RRP1B, RRS1, RSKR, RSPO4, RTKN2, RTN4R, RTN4RL2, RTP1, RUBCNL, RUNDC3B, RYR1, RYR2, S1PR2, S1PR5, SAAL1, SACK1B, SACK1D, SACK1F, SACK1G, SACK1H, SALL1, SALL2, SALL3, SALL4, SAMD13, SAPCD2, SARDH, SBK1, SCAND3, SCARA3, SCG3, SCG5, SCGB3A2, SCML2, SCN4A, SCN5A, SCNN1A, SCO1, SDC1, SDC2, SDK1, SDR42E1, SELENOV, SEMA3A, SEMA4B, SEMA4D, SEMA6A, SEMG1, SEPHS1, SEPTIN3, SEPTIN4, SERINC2, SERPINF1, SERTAD4, SERTM1, SETD4, SETD6, SEZ6, SFMBT1, SFRP1, SFRP2, SFTPB, SFXN2, SGPL1, SH2B2, SH2D3A, SH2D4A, SH2D5, SH3BGR, SH3GL2, SH3GL3, SHANK2, SHF, SHISA2, SHISA3, SHISA6, SHISA9, SHISAL1, SHMT1, SHPK, SHROOM3, SIMC1, SINHCAF, SIPA1L1, SIRT1, SIT1, SIX4, SIX5, SKA1, SKA3, SKIL, SKP2, SLC12A8, SLC13A3, SLC13A4, SLC15A1, SLC15A2, SLC15A3, SLC16A1, SLC16A10, SLC16A14, SLC16A2, SLC16A9, SLC17A9, SLC19A2, SLC1A3, SLC1A6, SLC22A5, SLC24A2, SLC25A21, SLC25A22, SLC25A27, SLC27A6, SLC29A1, SLC29A4, SLC2A1, SLC2A14, SLC2A4, SLC30A3, SLC33A2, SLC34A2, SLC35F1, SLC35F3, SLC37A2, SLC38A1, SLC38A4, SLC38A5, SLC39A10, SLC39A14, SLC44A3, SLC4A3, SLC6A15, SLC6A8, SLC6A9, SLC7A1, SLC7A3, SLC7A5, SLC7A8, SLC8A1, SLC8A2, SLC9A7, SLCO1A2, SLCO4C1, SLITRK3, SLX9, SMAD7, SMCO4, SMO, SMOC2, SMPDL3B, SMYD5, SNCB, SNRPF, SNRPN, SNTG2, SNURF, SNX27, SOBP, SOCS1, SOCS2, SOCS7, SORCS3, SORL1, SOWAHD, SOX11, SOX13, SOX15, SOX2, SOX3, SOX9, SP4, SP8, SPAG5, SPARCL1, SPATA13, SPEG, SPIB, SPIN2A, SPIN3, SPINT1, SPINT2, SPIRE2, SPOCK1, SPSB4, SPTBN2, SPTSSB, SRCIN1, SRGAP3, SRRM1, SRRM3, SRSF2, SRSF7, SSC4D, SSH3, ST14, ST6GAL2, ST6GALNAC5, ST8SIA3, STAC2, STAMBPL1, STC2, STEAP2, STEAP3, STK33, STK35, STK38L, STMN3, STOX1, STOX2, STRBP, STX1B, STXBP6, SUDS3, SULT1C2, SULT4A1, SV2A, SV2B, SYN1, SYN2, SYNDIG1L, SYNE2, SYNE4, SYNPO2, SYPL2, SYT1, SYT13, SYT2, SYT3, SYT4, SYT6, SYT9, SYTL1, SYTL2, TAC3, TAF10, TAF4B, TAFA4, TAFA5, TAGLN, TASOR2, TATDN1, TBC1D3, TBL1XR1, TBL1Y, TC2N, TCEAL2, TCEAL5, TCERG1L, TCF20, TCF24, TCF7, TCF7L1, TCF7L2, TCOF1, TDRD1, TDRP, TEAD2, TEAD3, TEDC1, TEF, TENM2, TENT5B, TERF1, TERT, TESMIN, TET1, TEX10, TEX101, TEX15, TFAP2C, TFAP4, TFB1M, TFCP2L1, TFDP2, TFR2, TGFA, TGIF1, TGIF2, THBS2, THBS4, THRB, TIAM2, TICRR, TIMM50, TIMP4, TJP3, TLCD1, TLCD3B, TLE1, TLL2, TMA16, TMCO6, TMEM125, TMEM130, TMEM132B, TMEM132D, TMEM145, TMEM151B, TMEM160, TMEM178A, TMEM198, TMEM200A, TMEM200B, TMEM205, TMEM216, TMEM268, TMEM38A, TMEM47, TMEM59L, TMEM63C, TMEM92, TMEM97, TMPO, TMPRSS2, TMSB15A, TMSB15B, TMTC1, TNFRSF12A, TNFRSF8, TNFSF11, TNK1, TNNI3, TNNT2, TNRC6A, TNRC6C, TOM1L1, TOMM7, TONSL, TOP1MT, TOP2A, TOX, TOX3, TPD52, TPGS1, TRABD2A, TRAF5, TRAIP, TRAPPC5, TRDN, TRERF1, TRHDE, TRIB2, TRIL, TRIM36, TRIM45, TRIM54, TRIM6, TRIM61, TRIM71, TRIML2, TROAP, TRPC4, TRPM3, TSGA10, TSPAN33, TSPOAP1, TTBK1, TTC39B, TTC39C, TTC7A, TTK, TTLL12, TTN, TTYH1, TTYH2, TUB, TUBB4A, TUFT1, TULP1, TUSC2, TVP23A, TXLNG, TXNRD2, TYSND1, UBALD1, UBE2C, UBE2S, UBN2, UBXN2B, UCK2, UGDH, UGP2, UGT3A2, UGT8, UHRF1, ULK4, UNC119, UNC119B, UNC13A, UNC5A, UNC5D, UNC79, UNG, UPK3B, URB2, USP13, USP2, USP28, USP43, USP44, USP49, USP9Y, UST, UTP20, VANGL2, VASH2, VAT1L, VCAN, VENTX, VGF, VGLL3, VIPR2, VLDLR, VRTN, VSIG10, VSIG10L, VSNL1, VWA1, VWA2, VWDE, WDHD1, WDR12, WDR35, WDR4, WDR72, WDR90, WEE1, WFDC2, WFIKKN1, WIF1, WIPF3, WNK2, WNK3, WRN, WWC1, XDH, XKR5, XRCC2, XYLT1, YAP1, YBX2, YDJC, ZBED3, ZBED5, ZBTB12, ZBTB24, ZBTB3, ZBTB44, ZBTB8B, ZC3H12D, ZC3H4, ZDHHC11, ZDHHC22, ZDHHC23, ZFHX4, ZFP37, ZFP42, ZFP69B, ZGRF1, ZIC2, ZIC3, ZIC5, ZIK1, ZIM2, ZKSCAN7, ZMAT4, ZNF100, ZNF101, ZNF107, ZNF114, ZNF121, ZNF134, ZNF135, ZNF141, ZNF165, ZNF17, ZNF18, ZNF215, ZNF219, ZNF221, ZNF232, ZNF239, ZNF253, ZNF273, ZNF286A, ZNF300, ZNF311, ZNF354C, ZNF365, ZNF397, ZNF398, ZNF404, ZNF418, ZNF423, ZNF429, ZNF431, ZNF454, ZNF460, ZNF462, ZNF470, ZNF480, ZNF483, ZNF484, ZNF485, ZNF488, ZNF492, ZNF493, ZNF501, ZNF502, ZNF519, ZNF528, ZNF530, ZNF551, ZNF560, ZNF57, ZNF573, ZNF578, ZNF587B, ZNF589, ZNF593, ZNF595, ZNF616, ZNF620, ZNF625, ZNF628, ZNF649, ZNF660, ZNF670, ZNF675, ZNF677, ZNF678, ZNF681, ZNF682, ZNF695, ZNF696, ZNF708, ZNF714, ZNF717, ZNF721, ZNF726, ZNF732, ZNF736, ZNF766, ZNF770, ZNF8, ZNF80, ZNF81, ZNF814, ZNF827, ZNF829, ZNF841, ZNF850, ZNF878, ZNF880, ZNF90, ZNF92, ZNF93, ZNF98, ZNHIT2, ZNRF3, ZSCAN10, ZSCAN12, ZSCAN2, ZSCAN23, ZSWIM5, ZWILCH
